Gene lists read by software from the paper's tables and supplementary files (Rummagene). Names were converted to human gene symbols, whatever the organism studied; row order is not kept.

Genes (8): MMP3, CCNA2, CELA1, MMP8, PKIA, BACE1, CTSK, NCOA1
Column: fdsfr-03-1287535.nxml-TABLE_2-Target

Genes (10): DCK, DPP4, SLC6A3, PTGS2, BCL2, OPRK1, HTR1B, GNRHR, XDH, CYP3A4
Column: fdsfr-03-1287535.nxml-TABLE_4-Gastrointestinal_disorder

Genes (9): CNR1, ESRRG, CYP2B6, CYP1B1, ATP1A1, CYP4A11, NR3C1, AR, HTR2C
Column: fdsfr-03-1287535.nxml-TABLE_4-Unnamed_2

Genes (6): NR3C1, SLC22A11, SLC12A3, SLC10A1, GABRA1, HTR6
Column: fdsfr-03-1287535.nxml-TABLE_4-Unnamed_6

Genes (9): CHRNA3, UGT1A9, HTR3A, PGD, ADRB2, DCK, DNMT1, GNRHR, MTOR
Column: fdsfr-03-1287535.nxml-TABLE_5-Hypersensitivity

Genes (10): CYP3A43, SLC16A10, IDH1, ADRA2C, ADRA1D, SULT2A1, CYP2B6, NTRK1, IFNAR2, ABCC10
Column: fdsfr-03-1287535.nxml-TABLE_5-Unnamed_2

Genes (6): TSPO, DNMT1, XDH, ADORA2A, ABCB11, HTR1D
Column: fdsfr-03-1287535.nxml-TABLE_5-Unnamed_4

Genes (9): ABCC10, CYP3A43, ALK, ADRA2C, HSD3B1, CACNA1G, ATP1A1, TNF, TEK
Column: fdsfr-03-1287535.nxml-TABLE_5-Unnamed_6

Genes (9): HTR3A, ABCC4, AGTR1, DCK, PDE3A, MPO, ORM1, FDPS, TSPO
Column: fdsfr-03-1287535.nxml-TABLE_6-Dermatitis

Genes (9): CFTR, SLC10A1, SLC18A2, IFNAR2, ABCG2, PPARA, SLC47A2, PGR, SLC16A10
Column: fdsfr-03-1287535.nxml-TABLE_6-Unnamed_2

Genes (7): ABCC10, TNF, CYP2B6, PPARA, SLC10A1, SLC18A2, SLC16A10
Column: fdsfr-03-1287535.nxml-TABLE_6-Unnamed_6

Paper: PMC12443107
